Paper: PMC10154580
Source: Rummagene, which extracts columns of genes from supplementary tables. Genes are given as human symbols even where the study used another organism, and not in the table's order.

Column: fgene-14-1125217.nxml--Unnamed_1
Caption: (DML) were further evaluated for potential effects on nominal SE scores via linear regression (**Table 4**)  Intergroup comparisons and linear regression between SE scores and respective β-values of 10 most differentially methylated loci (DML)Gene(s)UGDH-AS1CACNG3FAM120BABP1STRNSERPINB9-RP11-434C1MFAP3EYA4
Genes (6): CACNG3, EYA4, FAM120B, MFAP3, SERPINB9, STRN
